Source: Rummagene, which extracts columns of genes from supplementary tables. Genes are given as human symbols even where the study used another organism, and not in the table's order.

Genes (26): C3AR1, CCL2, CCR7, CD163, CD19, CD2, CD3D, CD3E, CD68, CD79A, CD86, CD8A, CD8B, CEACAM3, CSF3R, FCGR3B, FCRL2, FPR1, IL10, IRF5, KIR2DL1, MS4A1, MS4A4A, S100A12, SIGLEC5, VSIG4
Column: fcell-11-1168462.pdf-5-Gene_markers

Genes (24): BCL6, CCR8, CD209, CTLA4, FOXP3, GATA3, GZMB, HLA-DPB1, HLA-DQB1, HLA-DRA, IL13, IL17A, IL21, KIR2DS4, KIR3DL2, KIR3DL3, LAG3, NCR1, STAT1, STAT3, STAT4, STAT5A, STAT5B, STAT6
Column: fcell-11-1168462.pdf-6-Gene

Paper: PMC10352660
